Paper: PMC6373176
Source: Rummagene, which extracts columns of genes from supplementary tables. Genes are given as human symbols even where the study used another organism, and not in the table's order.

Column: 204_2018_2354_MOESM1_ESM.docx-3-Unnamed_0
Caption: Supplementary material 1 (DOCX 182 KB)
Genes (26): ZRANB2, MYL6B, CSNK2B, TAF10, RPRD1A, GGPS1, MON2, MYG1, TMEM167A, CGGBP1, GSKIP, ARV1, MINPP1, RASSF7, ZNF226, DNAJC24, TTC14, BORCS7, KIZ, MEA1, MRPL52, GFUS, POLR2I, DHX40, TSLIG3C, COA5

Column: 204_2018_2354_MOESM8_ESM.xlsx-Genes_Mapped_to_Modules-Genes
Caption: Supplementary material 8 (XLSX 14 KB)
Genes (31): OSGIN1, SFN, PPARA, EID3, KYNU, DKK3, GBE1, SLC40A1, SCCPDH, ABTB3, MYEOV, ABCC2, ALDH1L1, SPP1, ABHD4, CCND1, SLC22A3, ALDH3A1, ABCB6, CDC14B, AKR1C1, FAM162A, EPHX1, UGDH, AKR1B1, GSR, CBR3, MAFG, CUTC, AADAC, MLLT11

Column: 204_2018_2354_MOESM8_ESM.xlsx-Genes_Mapped_to_Modules-Unnamed_6
Caption: Supplementary material 8 (XLSX 14 KB)
Genes (9): TDRD6, GPX2, ALDH3A2, PIR, F2RL2, PGD, AKR1B10, ADHFE1, SLC48A1

Column: 204_2018_2354_MOESM5_ESM.xlsx-DE_down_siNRF2_up_siKEAP1-Gene_Name
Caption: Supplementary material 5 (XLSX 107 KB)
Genes (84): GSTA4, AKR1C8, SFN, ELOA, AADAC, ABHD4, AKR1B10, GPX2, SOD1, MAFG, ALDH1L1, AKR1B1, L3HYPDH, SLCO1B1, CES5A, MPP3, IKBKG, CCND1, MROH2A, CBR1, ALDH3A1, SCCPDH, SLC5A11, FAM162A, CDC14B, ALDH1A1, SRXN1, ALDH3A2, PTGR1, UGT1A8, SULT1A4, GBE1, SPP1, ABTB3, GSR, AKR1B15, AKR1C1, KYNU, ABCB6, PIR, SLC40A1, AKR1C3, F2RL2, GSTA5, SLC48A1, NRG1, DKK3, MLLT11, UGDH, AFP, NQO1, SLC22A3, ADHFE1, MAPT, AOC3, TBXAS1, EID3, ZDHHC18, TDRD6, OSGIN1, CBR3, HTATIP2, BHMT2, SULT1A2, CUTC, PANX2, CNTNAP3B, SFXN5, AKR1C4, PRDX1, ITGA7, CES1, PPARA, MAP2, MYEOV, ABCC2, CILK1, TXN, OTOS, UGT1A6, EPHX1, NLN, PGD, TXNRD1

Column: 204_2018_2354_MOESM5_ESM.xlsx-DE_up_siNRF2_down_siKEAP1-Gene_Name
Caption: Supplementary material 5 (XLSX 107 KB)
Genes (14): LRRC31, MGLL, RCAN1, TMOD1, ST3GAL5, RND1, USP54, TNFAIP3, MEIS2, CXCL1, CYP3A5, CXCL2, CMTM3, LARP6

Column: 204_2018_2354_MOESM2_ESM.xlsx-DE_siNRF2_GREEN_DOWN_RED_UP-Gene_Name
Caption: Supplementary material 2 (XLSX 8313 KB)
Genes (1590): SKA3, TEX29, FAF2, HYI, UBE2Q2, CWC25, MATN2, ALDH3B1, TCF7, TSPAN14, APOBR, CEP57, ZNF823, PHF11, CREB5, KRT36, LDLR, DGKH, GADD45G, TSSK1B, PJA2, MINK1, ANO1, DOCK9, CCDC91, MGST3, UBE2W, ILRUN, RND1, TBXAS1, SKOR2, LRRFIP2, TEP1, SLC24A2, NOP56, ABHD17A, ARHGAP6, ATP2A2, CTNNB1, ELK1, AMER1, GSTA5, TTC39C, TMOD3, EHBP1L1, UGDH, GINS3, DSG2, FLT4, DNAJC6, ZFAT, FEM1A, DENND11, ZDHHC20, TPRG1L, CXCL1, UGT1A6, PUDP, RALGAPA1, PTTG2, PHF14, TMEM97, MAL2, ASS1, CENPN, TAF5L, SRGAP2B, FBXO48, NAP1L5, WWP1, GCC2, TMED5, ZDHHC7, PDXP, HMGN5, SLC25A10, APPL2, CCDC89, GSTA4, P2RX4, BMERB1, TNKS2, SNX9, MAP3K20, MYO15B, DOK4, RPS17, PPP2R5A, GFPT1, STIMATE, SCLT1, ITGA2, MICB, EDEM3, S1PR2, KCTD10, FMO1, NKX3-1, ACVR1, ZNF503, PLEKHA1, FCGR2C, RABL2A, DDAH1, POR, MXRA8, S100A6, MMP14, ARPC5, CLIC4, FXN, DHTKD1, MST1R, UBE2S, PIK3CA, AHCTF1, TMEM150C, MTMR2, SLC2A11, CNTNAP3B, TPM4, NRIP1, LPIN2, MORC3, PPP1CC, RAG2, CMKLR2, AARS2, DNAI3, SLC35F2, KRT10, SLC25A45, TRIOBP, SOS2, GALT, CYP20A1, YY1, MAN1A1, ACE, SESN1, RBP5, HMGN1, PTPRD, CDC25C, SRXN1, CMTM7, ABHD2, USP32, RGS9BP, PTPRM, CKS1B, B4GALT4, PRMT6, MEF2A, SPPL2A, WDR44, PIEZO2, TNFRSF21, MKI67, CLK2, VTA1, ZNF227, SGCB, EXOC6, IGF2R, SGK3, C1orf53, TRAF1, GRID1, HIPK3, GGCT, NEFH, PLEK2, ARHGAP21, WDCP, ME1, DNAJB5, FN1, CTBP2, ABCB6, LYRM4, TMED10, GPR158, ARFGAP3, ZG16, BIRC3, RFC3, PSMB10, PPP1R15A, GATAD1, COL11A2, ISM1, DDX52, CDC20, FAS, MET, CES4A, EXOSC5, CYP21A2, UROC1, KLHL24, CCND1, YWHAZ, ATP9A, TOX4, ADAMTSL3, TMEM35B, DRC10, RRAS2, H2AC15, GREM2, YWHAE, NIPAL2, SRPK2, KBTBD11, IFNAR2, TAF7, GALNT1, DSEL, LBR, ZFP36L1, AGA, CLDN7, EPHA7, CORO2A, RHOA, G6PD, INHBB, COXFA4L3, TRIM67, ARMH1, MAN2A1, RNF167, GLB1L, ZNF20, ELOA, ZNF799, PMEL, FERMT1, DAXX, TPX2, PLAAT4, CDH6, DRAM1, TOP2A, PPP2R3C, ADAM32, PAQR9, CDC14C, CEACAM1, UGT1A8, ADSS2, AUTS2, LARP6, CDH2, SYAP1, SERINC1, HMX1, IER3, RFPL4AL1, SARNP, PTGFR, NCR3LG1, BEX5, GOLGA6A, BNIP3L, RIPPLY1, P4HA1, MATK, ZEB1, CDCA7L, MECP2, DNAH11, NCF1, SEL1L3, ZDHHC14, SETD7, AMACR, PIM3, GBP2, PPCDC, VWA1, ARRB1, PDK4, DDC, PITPNC1, FBL, APBB2, NUF2, SLC4A7, SATB2, LAMP2, MUSK, UTP11, PDP1, CENPM, ZNF217, SYTL1, SWI5, BLOC1S6, DYNC1LI2, PTP4A2, FAM216B, C12orf75, RBMS1, MGST1, SPECC1L, POLE4, RAB32, IL18R1, MEIS2, CYP2D6, TPD52L1, ZNF268, CCNA2, LGALS1, CTSS, CCR5, PIGR, MEST, RAB40C, TNFAIP3, ADH1C, ZWINT, INTS14, ELMOD2, CFAP61, SORCS3, PIH1D2, NQO1, BRWD1, APOL2, SLC28A1, ANO8, CLDN16, ZNF564, TXNDC12, MPPE1, QTMAN, MLLT11, MBP, DMXL1, ASPDH, NF1, HSD17B14, B3GALNT1, UTRN, VPS13D, ZSCAN31, GEN1, PHF21A, MRGPRF, AK2, ZCCHC24, XRCC4, AIFM2, CUL4B, SPAG5, GPX3, AADAC, CAPRIN2, EID3, MRPL17, METTL15, SCAI, ANKLE2, TUBB4A, MPC1, FLRT3, LARP1, TTLL9, SPAG11B, NAA16, PDPK1, GOLGA6L6, DCUN1D1, KIF20A, ESR1, UBE2L3, STC2, TRNAU1AP, SLC25A19, CENPE, WEE1, RAB26, APOBEC3G, SLC40A1, CNN2, MAFG, HMOX1, CPO, OSGIN1, SGK2, PPIL3, PLEKHA4, PIWIL4, GTF3C3, NDUFAF4, PDZK1IP1, ANKRD36C, POLQ, SNU13, CDC14B, ZNF789, CHURC1, ILK, RNF103, RNF144A, NVL, IKBIP, FTMT, H2AZ2, AKR1C3, NCEH1, ADAM15, NCKAP1, ACTL6A, LRRC56, ITGB6, EVC, SLC39A8, TIGAR, SLC2A4RG, IMPA2, LACTB, HTRA1, MIDEAS, PAM, IFT54, TTC39B, GYS2, AKR1C1, IL6ST, SPANXB1, ANKRD36, SMLR1, FKBP14, FBH1, ASIC4, SLC29A2, ZDHHC18, GAREM1, MOCS1, RBM7, POMGNT2, VPS26C, FXYD3, ANKRD52, YPEL2, VSIG10, TNFSF10, CCNB1IP1, TBC1D8, EXO1, S1PR1, CILK1, TNFAIP8, MTR, CLIP4, UCK1, PGD, AFP, UGGT2, KSR2, BTG1, PSEN1, TMEM50B, KHDRBS3, SPANXN2, TCIRG1, TUBA3C, CEP192, TM7SF3, PRTN3, ATN1, ZNF501, RANBP1, TMEM170B, ANKS4B, ELOVL5, ZNF813, CLDN3, CDC42EP2, BCAT2, ZMYM3, MICOS10-NBL1, MFN1, IL18BP, NFIB, VCPIP1, SOCS3, STRN, SLC39A3, KCNMA1, RCL1, IREB2, ZNF766, EMC3, RESF1, RAB8B, SMYD4, XKR4, VWA3A, PDCD7, SLC38A2, PDCD6IP, TIA1, LPCAT1, LPA, PTGR1, ZMYND12, FARSA, SLC25A30, CPSF4, SLC46A2, CCDC125, HILPDA, FAM91A1, BSDC1, SHROOM3, PTTG1, PALMD, UEVLD, ABHD1, RASA3, RFX2, FXYD1, UBL7, GLDN, DIXDC1, SPNS1, ANXA5, SLC31A1, TKT, LYSMD4, TGFBR3L, PHLPP1, M1AP, APOC2, BIRC2, IQCJ-SCHIP1, MIA3, DAAM2, AKR1C8, CTSO, SLC22A8, CDC27, SUMO2, ORMDL3, POLR1F, SMAD5, DNAJA3, MAP3K8, CDC50B, LZTS1, ITSN2, NT5C3A, VPS4B, MID2, ALDH3A2, RDH11, SFT2D3, KLF3, TOMM5, CXCL2, SNAP25, CANX, POLR2F, RAD51D, HEATR5B, ZNF165, CNPY1, IL32, ZP3, MSN, MEAK7, NRG4, PHF10, ELMO1, LOC389831, GREB1, AGAP3, CRYBB2, ZNF615, VSNL1, RNF113B, COBL, NSF, TMTC1, PCNX4, MLN, SLC5A6, OTOP2, LEPR, DPP4, LRRC57, DZANK1, SCN4A, KMT5B, CDK11A, NNT, TMSB10, THEM6, EBF3, ATP5PB, RUFY1, IL27RA, FNTA, FTL, ZNF480, TNRC6B, MINPP1, HMMR, CPED1, SLC48A1, NPM1, PDIA6, SFN, SPSB1, E2F8, CYB5R4, CPLX2, TLCD5, ZNF148, KAT2A, MED20, GRB10, TP53BP2, TRANK1, RANBP10, ADH4, LIM2, LGALS4, GBA3, BAZ1A, TMEM161B, P2RX7, IFNLR1, KCNJ14, FTHL17, ERO1A, CHPT1, SMAD6, NRBF2, PON2, AK9, KLF11, GRAMD1B, EPHX1, FAM117A, HSD17B11, NPTX2, ZNF385D, SBNO1, PLCB1, ADHFE1, IQSEC1, NIN, NEDD4L, GLG1, GARIN5A, PANX2, TMEM123, OTOS, TMEM135, AKR1C4, SH3BGRL2, ACTN1, GFY, MDFIC, ZBTB1, AGBL4, ADAM33, PPCS, SLC38A1, C4orf33, KAZALD1, CDK14, ERI2, STXBP3, LRRC36, TGM7, FDX2, ATP13A2, FBXO28, GNPDA2, RPUSD1, C1GALT1C1, APAF1, EXOC7, ACVR2A, FCHSD2, EGLN1, RGS16, DUSP10, RRAS, RHOQ, PPP1R3B, TMEM186, PCDHB14, S100A13, EPS15L1, SLC66A3, F2RL2, WFDC2, ATXN10, GIN1, CENPF, LARGE1, IRAK2, SLC31A2, POMP, MYEOV, RHEX, TUBGCP3, COG7, CCNP, NEK7, GDF6, MUC8, RPL32, EPRS1, RSF1, TNFRSF10B, OXR1, HTATIP2, GRK5, TAB2, ZNF112, SULF1, FAM162A, CXCL6, ABHD4, ANKRD13A, PHAF1, FTH1, CDC45, MAX, MSR1, HCFC1R1, KYAT1, TGFB1I1, NABP1, PLA2G4C, RAB44, DTX2, PPARA, SH3RF2, RAB12, CLEC2D, CCDC71L, FAM89B, SDCBP2, NCALD, MAP2, NLN, RIMKLA, LCN2, PCBD1, PNKD, PLK1, GATA6, ZNF614, PCCB, STK24, MMP7, UROD, TTC7B, ITGB3, ACHE, BCL2A1, ANKRD29, PSMG3, AHR, ALG3, RCAN1, PRG4, LUZP1, OR5B2, ATP6V1G1, FXR1, ROM1, DORIP1, TDRD6, MYH10, RSPH1, SULT1A4, ITGB1, SCCPDH, SPOPL, ASB6, CDKL2, TMEM217, ZNF385C, LRRC31, MSANTD4, GUCA2B, ODF4, PDZD8, PQBP1, WSB2, TRIM15, CAPN2, FAM169A, ANKDD1A, ADGRG2, HGH1, NHEJ1, CLDN1, ABTB2, LTN1, BBC3, CTH, FKBP9, AHSG, TPBG, CXCL8, ABCD1, SEMA5B, RAB11B, UCHL1, ACAP2, TSPAN13, ZNF224, PTPRF, TIGD2, CHI3L1, PDP2, RRAD, PWWP2A, NCBP2, PER2, PBX1, ENO3, EDN1, TXN, CCDC117, FBXO7, SNX25, FAM107B, LONP1, PSMA3, GLS2, AMOT, GOLGA4, RAB27A, SELENOO, DLL1, B4GALT3, ARID1B, TRAF4, TPD52, ENDOV, RANBP2, USP4, MED21, SQSTM1, PYGM, AQP11, CCDC14, IER2, CLIP2, HNRNPA0, CASZ1, SULT2A1, SGMS2, PDGFB, ALDH1L1, TMEM54, TCIM, SAT2, IDUA, NT5C3B, TCEANC, FNTB, FOXK2, FNDC3B, SRY, BZW1, QDPR, WAPL, ARL6IP5, NID2, VCF1, FGF2, PRRG1, N4BP2L1, SPAG9, NCOA7, WTAP, AHNAK, EXOC3L4, ZNF561, GNG4, AKIRIN1, KPNA6, ITGAV, CES5A, RPS26, CYP2C18, P4HA2, CYP39A1, RPAP2, SENP7, ARID4A, CYP2R1, SIMC1, FARP1, ATG14, C15orf61, TYW3, ASAP1, RAB38, SCHIP1, ERICH2, GPI, CCNK, SLC39A5, ARHGAP40, XG, IL13RA1, AFDN, VMP1, YIPF2, TM7SF2, KDF1, CUTC, TPCN1, BCOR, HSD17B6, SLC41A2, GFI1B, ARPC1A, NPRL3, UBQLN1, DEDD, DRGX, ENHO, OR2Y1, NAB1, CAMSAP3, ZNF441, CD55, APLF, CXXC5, IFT74, SLC43A1, RNF41, BOD1, TMEM191B, PICALM, KDM4D, EHD3, STYX, EXD3, ZNF697, EIF3D, ENDOD1, REPS2, TRIM28, TNS2, BEX2, B9D2, POGLUT2, BMAL2, ERI3, PHTF2, EXOC1, HYCC2, CYB561, SLC2A6, NBEAL1, DCPH1, PTGR3, SUDS3, IL16, ATP6V0E2, MCUB, PPT2, DICER1, GRIA3, SAMD9, ATP2A1, IDH3B, TPPP, TMEM182, MACF1, USP31, COL23A1, CAB39L, BTLA, BUB1B, FAM151A, GABRB1, SLC17A3, FUBP1, GPR155, CD81, USP16, ATXN3, DEPDC7, SH3PXD2A, LSR, NFE2L3, TAPBP, SPP1, MAPK13, MUC19, GARIN2, GOSR1, SARDH, TMEM87A, PPP3CB, ATP6V1F, SLC25A42, CDV3, SPTBN2, PRPS1L1, SERPINA3, CITED4, SLC30A7, ADA, SLC6A9, BHLHE40, IL20RB, TBC1D23, PHF20L1, PYCR1, EME2, BANF1, AP1AR, CDCA3, SLC19A1, CASP7, SYNM, RPS23, SH3D19, PSMB9, ADGRG5, PAWR, CYREN, SYNRG, AMH, SDHAF3, XIAP, BSPRY, ENKUR, DGKG, ARL13B, GASK1B, PIKFYVE, OR4F21, CHI3L2, SCPEP1, DPY19L1, SEL1L, MAPRE3, TAB3, CMTM3, PWWP3B, ROCK2, PSMA4, ARL4D, PET117, EGFR, NMRAL1, ZNF770, STX1A, CARS2, SRR, SUFU, TBC1D8B, SYNE2, TMEM38B, RDH16, TAT, KLHL14, IFT172, MYNN, RBM14, IL23R, ANTXRL, TRADD, HMGN4, ATP6V1E2, SPA17, FAT1, ANKRD36B, PCDH1, SORBS2, FAM161B, KCTD21, MAMLD1, ITGA7, THOC3, GNMT, SPATA21, LEMD3, TMEM87B, PHLDB2, TPRN, C9orf85, F7, SKIDA1, SLC12A8, AOC3, BMI1, SFXN5, SRGAP2C, SH2D1A, RASSF4, AP2A2, ITGAE, SRRM5, NTN1, BMPR1A, MAST4, SOD1, SIRPG, HELZ2, SLC44A1, USP54, ATF7IP, ALDH3A1, PLCE1, TLR3, GORAB, WDR77, ABCC2, C17orf75, DMGDH, SMARCB1, RGS4, CERS6, MXI1, DNAH17, HSD11B2, MALRD1, CCNB2, AP1S3, SMIM23, PAH, BROX, SERP2, ZNF850, BEX3, RTL10, TDG, AMT, TJP2, FGFR1, ITPKA, MBNL2, ADAM10, AKR1B1, PRDX1, NRG1, COPG2, DKK3, ABLIM2, ARMCX4, MTSS2, ATP1B1, TIPRL, PANX1, PKN2, ZNF816, POLR3H, TNFSF11, DLAT, PPM1B, MOGS, CDKN1C, CHST8, SHPRH, CBR3, RNF125, MAPT, GBP3, PRKAA1, TMSB15A, PDLIM7, COPA, KYNU, GLRX5, BCKDHB, SNRPF, OSER1, FCN2, AGL, MIER1, SLC28A2, VPS54, PRSS53, CCSAP, SUSD6, SLC20A1, OGG1, PPARG, ING5, FAM216A, SIRT1, EXOC6B, PVR, MBOAT1, SFXN3, B3GLCT, HSDL2, HAUS8, LRRC8B, POLR3E, BLOC1S5, TNFRSF25, CFLAR, STX12, GBP4, PDLIM5, ABCB1, PHF21B, JPH2, MYBBP1A, S100A3, TSEN54, C14orf132, E2F3, METTL16, BIRC5, KIF5C, SMIM12, THOP1, ECE1, CD302, ACTL8, KIF1B, DRD3, CCNT1, GPRC5B, PAIP2B, FMR1NB, TRIM23, BHMT2, KIF2C, POLR2H, ZNF791, FOXO3, HACD2, LCMT2, TM9SF2, SMOX, HS6ST1, SLC25A25, COQ5, RDM1, USP39, FASN, POLR2B, HMGB2, C2orf15, RB1CC1, BCL9L, LRATD2, NR5A2, DNAJA1, NCKIPSD, QRICH1, IMPA1, OR51M1, SLC35G1, LTBP1, IQCK, ARHGAP23, ALDH1A1, MIEF2, H2AC7, SIGLEC14, OPTN, SNX10, MAPK8, MPP3, FAM78B, HIF1A, PIBF1, CRAMP1, CYP3A5, TGFBI, SOAT2, CAVIN1, PPP1R12B, RFLNB, PTPRK, CASD1, CC2D1A, ZNF106, DUSP8, TMEM37, ENAH, CDKN1B, ARMCX6, CBR1, GLYATL3, AKR1B10, CCNJ, PIEZO1, ST3GAL5, TTC17, DYNC1I2, MED6, WBP1L, CCDC88B, RBM47, FCHO2, MTMR10, SAMD12, FBXO17, AKR1B15, ORAI2, VCF2, PLA2G12A, MYO6, L3HYPDH, RHEBL1, CENPC, ARHGAP17, NUDT12, NIPBL, MTMR11, WASF1, MYRF, CES1, SULT1A2, ICAM1, MGLL, ZBTB4, DYNLT1, UBR5, PLCL2, REEP3, GPX6, GSR, PDE6D, TXNRD1, ZNRF1, ITPRIP, SLC16A13, SIAH1, ANO10, NDE1, TUBA3D, SMYD5, SLCO4C1, MID1IP1, MELTF, BMP2, HABP2, MROH2A, CORIN, INSIG2, RETREG1, FLG, SLC35A3, GRN, RIPOR1, TIMM8A, NOA1, ANKRD12, SMCO2, ENAM, TMOD1, LHX6, TOMM40, PHB1, PIP4P2, TSTD2, ARHGEF26, MARF1, TTC39A, DENND4C, RECQL, FUBP3, CLCN4, MAP4, MTCL1, HBS1L, CASP2, PGBD3, UGT3A1, HGD, BAMBI, HHAT, TGOLN2, ZNF728, CNOT2, MAP1LC3A, DND1, SMC6, OSCP1, MARVELD3, CLCN5, HECTD2, TTC29, SPATS2L, GJD3, SLC22A3, KCTD1, RRM2B, SGCE, VIM, ACADSB, CCL2, SMIM11, RBM44, JAG1, FILIP1L, PNRC2, DNAH7, FOXO6, VEZT, MCAM, STK32C, GBE1, GDNF, GPRC5C, LZTS3, LIPA, RTN4, RPL17, PLA2G10, PPP1R13L, HLA-DQB2, PAM16, PARL, SLCO1B1, RAB24, SAMD5, SLC5A11, ZNF41, IL24, MAP2K7, TGFB2, CCDC43, TNFSF18, TNFAIP2, LDLRAD4, PIR, LRFN3, PRTFDC1, ANOS1, FAM234B, CACNA1C, CUL3, DOC2B, CELSR1, PDSS2, SOX9, MID1, RAB11FIP1, PTPMT1, GNL3L, PRSS12, MAP4K5, CFAP221, MAT1A, NEDD1, LDHB, DLG1, TMEM272, KCND3, PLPP1, IP6K2, NEDD9, MYH9, PYROXD1, CXADR, YIPF6, LMBR1, RABGEF1, ITPKC, YIPF3, THBS4, UPK1A, MAP3K1, ABTB3, ABCC8, BBIP1, SOWAHC, CLDN12, GCNT3, ZC3H12D, CA2, PBK, SIGLEC11, SRSF10, TRIM10, CD151, CYTIP, FHIP1A, SPTBN1, C5orf15, DUS1L, VGLL4, RABGAP1L, CDKN2B, FBXL7, PCDHGB4, H2AC17, COQ8A, MINDY2, RELL1, TLE4, TNC, IL17D, RNMT, GPR88, TUBD1, OR4K17, TMTC2, STOML1, CD58, SH3KBP1, TSPO2, BAIAP2, TMBIM4, KIN, MPP1, ARHGEF19, VPS37C, KLC3, ADRB1, PTPRN, NCDN, PCMTD1, TBC1D5, TBX15, STK38L, ZNF300, CDC50A, LAMA3, ZNF438, IRAK1, VNN1, PRODH, SPC24, PIGK, HEATR5A, USP3, MICALL2, CYP3A7, CDIP1, WBP2NL, CCNB1, ZMYND8, BTN2A1, C1GALT1, TNR, GALNT18, BLZF1, C1RL, IKBKG, MYO1B, GLYR1, ADISSP, ASPM, ING3, RAB27B, ARHGAP42, HCFC2, CHM, VAMP4, CNBP, DLGAP4, HDGFL1, ACY3, ADK, RAB37, QKI, SCGN, HAO1, GTF2IRD2B, GPX2, HDAC4, ADM, TRIQK, LIMCH1, CSNK1G1, CYLD, CCDC158, ARHGAP32, SORCS2, DOP1B, FAM111B

Column: 204_2018_2354_MOESM2_ESM.xlsx-DE_siKEAP1_RED_UP_GREEN_DOWN-Gene_Name
Caption: Supplementary material 2 (XLSX 8313 KB)
Genes (1282): GBP3, SLC22A15, DENND2C, CCDC3, OR8B8, RINL, ISCU, CDK15, MB, RNASE3, UBE2H, FTO, H2BC9, FAM161A, NUP210L, GFM1, HCRT, TRIM10, HSD17B14, ELL2, TMEM238L, SPATS2, MBD3, KCMF1, GSTK1, LMNA, CXCL2, AMIGO3, ECI2, H2BC18, LURAP1L, UQCC5, FAAH2, SMIM21, BMPR1A, S1PR3, CMTM3, DSG2, PLEKHG4, CAV2, NCDN, ARFGEF3, EDN1, MYOF, KCTD21, C3AR1, RRAGD, UQCR10, BMS1, HBA2, KRTAP10-12, ZNF324, CES1, HSD17B3, PCYT1A, CAPN11, IQCJ-SCHIP1, PARD3, POU6F2, ABCC1, FGD2, MTHFD2, YWHAQ, H2BC5, AP2A2, PPP1R12B, MSANTD3, KCNMB4, ZRANB2, TALDO1, RPL13A, SUN3, ADNP, HYPK, SLC25A36, FAAP24, OR51M1, CDC37L1, RBCK1, MYO9A, ALDH3A1, AAR2, ACOT12, ZNF254, AADAC, NIBAN1, MYO3A, FBXW2, RHCG, HGH1, MELTF, BACH1, CCDC149, VSX1, ARSF, SLC22A3, KYAT1, SFXN5, FCER1G, TBC1D22A, WARS1, CSF1R, SIAH2, BLZF1, SEC14L4, MKRN2OS, MRPL53, LRRC31, PHEX, NIPAL3, ANXA1, STK32C, NRG1, NUP153, CAPN2, STMP1, GREM2, PNRC2, SLC43A1, SLC46A1, MAP3K13, BEX2, DCTN4, AHNAK, DVL1, ZNF117, TXN, ZEB1, SSR1, DCTN5, ALDH1L1, DHRS1, TMEM92, NRAS, SGCE, ZDHHC18, ZNG1E, GJA4, LIMD1, SFTPD, ARV1, HDGF, CD163L1, LAT2, ETFB, SLC6A6, LMBR1, DCTD, OR1L6, AARS1, C19orf33, ANKRD36, GLUD2, RBL1, PALLD, SRY, PAQR9, ITGA7, TMED6, TMEM244, PITPNC1, CPPED1, NDUFA3, NFYA, FANCL, NEK1, PCLO, CCL15, MMP19, PDLIM2, AQP7, STK31, DIPK1A, KATNAL1, FGF13, INF2, KLF4, MAGT1, GADD45A, PHACTR2, VSIG10L, DDIT3, SIN3A, PLOD2, SCCPDH, ZNF479, PRPF31, NAV2, SLC6A9, COPA, PHLDA2, RDH12, SPSB2, GSTA5, ANXA2, KLHDC9, SLC48A1, NFATC2IP, BLVRB, CNP, MOB1B, ZNF358, C5orf15, H2BC17, CD3D, ARMCX6, PZP, DAB2IP, RTN4, CUTA, EPHX1, CPO, HMOX1, TSLP, TMEM50B, MAFB, HID1, CDC14B, SASH3, FAM174B, MAX, SEL1L, JAKMIP2, AKR1C1, SEC16B, NPR2, ALDH3A2, ZBED5, USP54, SYS1, RND1, ENPP2, PI4KB, JOSD1, GNPAT, UGT1A8, FAM216B, ZFAND2B, HBM, NR0B1, SH3RF2, ANGPTL6, CCND1, ITPR3, CHRM4, PCBP2, ABHD11, FAHD1, GSR, ADCY4, SRSF10, PLPBP, SATB2, WSB2, RPL28, B4GALNT1, RPL23A, EVC, SYNJ2, PNKD, BCCIP, SOX17, SLC38A4, PIGK, EFNA1, ZNF880, SRXN1, ST3GAL6, PIM1, DOK4, SDC1, CASP10, RCAN1, JUND, IRAK2, CTNNB1, SAT1, ARL13B, RDH5, INPP5E, RWDD3, CHURC1, PCSK5, KCTD17, OSGIN1, PUSL1, STXBP6, KLHL5, VPS51, ANO3, GALNT10, ZFHX3, CD6, SVIL, HCLS1, PALD1, KYNU, TTLL4, MARK2, CTTN, VTA1, CRYBG2, SLC38A12, USF3, IGF1, PSMD7, MOSMO, PPARA, MAP7D3, TFF1, TMEM185B, UPB1, RGS16, COL12A1, ID3, PRPF4, CRYAB, CCDC89, SNCG, INPP5D, TRIM31, TLK1, IGF2BP1, TENT4B, CKS1B, BNIP3L, HHEX, SAT2, ABCC3, DENND5A, C2CD3, TTC3, CPAP, KCNE4, EIF2AK3, LYVE1, UNC5CL, KIAA1671, RBP7, NLRC4, MYEF2, UGT2B15, CDKL5, MTERF2, TLR6, CTSO, TMOD1, XIAP, VXN, DACT1, RAB7B, PROX1, MITD1, ADAMTS20, SPAG16, SLC7A4, SLC28A1, TM7SF3, TMEM253, ANGPTL4, SLC35A2, NQO1, SQOR, GPHN, CD163, SPIN2B, CAPN13, ASPSCR1, ELAPOR1, TENT5C, COPB1, CCL4, ZNF512, MYL12B, OSBPL10, MST1R, CD300A, AKR1B15, CWC25, NRN1L, RPS6KA1, ARMH3, THAP6, ALDOB, ZCWPW1, TMEM14B, PAIP2B, SCN8A, GOLGA5, VSIG10, CPN1, ARHGAP22, CPT1A, TAX1BP1, CALHM6, DCAF16, KIAA0513, FZD2, BCAT1, AGFG1, PAK2, ELK1, SLC38A6, RGS10, NXPE2, ASB13, STRBP, ANKRD13C, SPTY2D1, CES5A, CYP26B1, DNAJB4, ACVR2B, SENP5, F5, HIBADH, TGFB3, LRRC28, SLC25A37, HDAC4, AOC3, CDC23, CRP, XBP1, PSAT1, DHTKD1, CABYR, ADIPOQ, CDC50B, AIFM1, CRLS1, BMX, IFT81, MPP3, RHOBTB3, TREX1, ENPP1, SEC23B, MACIR, SNX22, CPLX2, SULT1A4, MAPDA, CMC4, PDXDC1, THAP4, SLC40A1, SDHAF2, MTMR1, HACD1, RBBP4, HYLS1, HSP90B1, CHAC1, SLCO4C1, SANBR, UGT2B10, ZNF501, DMAC2L, UGT2B4, ARLN, ELL3, SRD5A1, CLEC4M, CCDC91, HLX, CLEC18B, DPP6, NADK, PID1, EPB41L3, GSTA4, SLC25A6, PITRM1, IGF2BP2, ASPH, UGT1A6, TDRD6, IKZF1, SLC7A5, HSD17B2, CAMKK1, SLMAP, GRIN2D, NANOS1, H4C1, LRMDA, DNAJC12, VLDLR, ADGRG2, SLC7A2, PTP4A2, ADORA3, TSPO, APOA5, VGLL4, SCUBE1, GCNT2, SLC39A5, SPOPL, PPP6R3, DKK3, ZEB2, HTR2B, APOBR, CD37, MAGED1, C2CD2L, COLEC11, KITLG, SRPX2, ZG16, TMEM38B, PUDP, HIPK2, ALDH1A1, CD320, NUP58, SPAG9, ST3GAL5, GORASP2, RABGAP1, ANKRD13A, PABIR2, LAIR1, SMTNL1, SGK3, DRC4, GPR20, TMEM41B, AKR1C8, DACT2, ANKAR, ULK2, DCDC1, JKAMP, SMIM29, VIPAS39, SNTB1, MAPT, PDE6A, NECAB2, INTS9, CAPRIN1, KIFAP3, PROSER3, PARVG, IL17RB, STN1, KCNJ8, TPCN2, HLA-DQB1, TRIM23, IFNK, GNA13, MMP24, SGCB, WDR33, INSR, EVA1A, CD109, UTS2B, POLR3D, TSC22D3, MEIS2, CNOT2, ARL6IP5, EPB41L1, TAB3, ELOVL6, RRAS2, KDM5C, CES2, GFRA4, CYSRT1, DNAJB9, MPLKIP, ING3, ACTR3B, TMEM50A, GPR135, SLC7A9, DPM3, KCTD1, ABHD4, DHRS7, PGRMC1, FBLN5, YTHDF2, PCDHGA8, MS4A7, CMKLR1, RPS6KA3, GATAD1, SH3PXD2A, PAX2, MARVELD3, VAV1, SLC17A4, RAI14, MAP1LC3BP1, TOR1B, ZFYVE28, SH3BP5, FFAR4, MSI2, CTNNAL1, PRDM1, KRTAP3-1, ADAMTS17, ZNF514, CAVIN1, DOCK7, DENND4C, AKIRIN2, TUBB2A, FBXO30, ULK4, FOXA1, GATD1, SRPK2, MLN, SCFD2, TRIM36, MET, RAB10, CLNS1A, SOWAHD, HLA-DMB, IFT80, GTF3C6, PHOSPHO2, RNF152, NIPA2, MAST1, NRTN, RPS3A, SUSD4, GUCY1A1, TMEM14A, NFASC, VWA3A, PGD, CKLF, TSTD3P, BNIP3, DHCR7, UGT2B11, ENTPD5, ALOX5, MIGA1, MYEOV, RHOB, YIPF2, STS, OR4K17, JAML, BBOX1, THEMIS2, AKR1B10, EMC9, VDAC3, SIGLEC11, ITGA3, ITGA9, EPDR1, CCNP, TNFRSF11A, MGME1, IER3IP1, IGFBP1, IL1R1, NLN, P2RY8, PBXIP1, CORO7, BPTF, LST1, DHX32, TAF9, PFKP, SRSF7, KIAA1217, GCNT1, LOXHD1, RFX2, UGT2B7, UBE2Q1, NEK11, EHD1, FOXO3, ZSWIM3, GSAP, FST, ASNS, TM4SF1, FCHO2, ZNF100, CD72, CSF2RB, DMRTA1, TAL2, ASAP2, TMEM61, COL11A2, ST6GALNAC2, ACSL5, GRID1, PTGR1, TCEANC, CNTNAP3, CUEDC1, TSPAN12, CXCL1, MS4A4A, C2orf15, PRR7, ARMC3, MGAT2, DYNLT1, MXD1, SLC9A8, CALHM2, JMY, DMKN, BAG2, TRNP1, ZNF165, BIN2, TMEM117, SLC35E3, MROH2A, CCDC88B, KCNQ5, EDC3, ST8SIA4, CYREN, MAL2, HABP4, OSBPL11, GDF7, SLC37A2, ZNF618, APBB3, CCNJL, RAB21, PDGFRL, SCHIP1, SEC14L2, LSP1, CILK1, SPP1, LRP11, GPR183, CHST7, DESI2, HSPB8, CYP7B1, DCUN1D4, TMEM114, TMEM107, MAPK6, SMIM14, DNAJC16, XPR1, CLEC19A, PIEZO2, OCRL, ESX1, TMEM156, PDSS2, MAP2K6, PLAAT2, RABGEF1, FLYWCH1, MAGI2, GNAO1, CD247, PACSIN2, COBL, CYP4F8, STX3, LRRC57, SLC47A1, SMC6, SCARA3, CEACAM1, SPRR3, FLVCR2, BEND7, KIF16B, CCDC158, WDR7, TIMM13, R3HDM2, MEGF9, RUNX3, STAMBP, TRIM7, OTOS, EIF4EBP1, TBXAS1, SRR, POLR1F, NIPSNAP3A, NR1H4, KIAA0319L, CMTM4, CYP3A7, ANKRD36B, CLU, BIN1, AMMECR1L, WDR44, WIPF1, TCEAL8, CSF3, OTULIN, CDYL, HTATIP2, FNTB, CAPN8, CPNE1, SPATA13, SLC17A5, GABRE, SAMSN1, IFI35, NOL4L, ACADL, ADGRE2, CSTA, GIMAP1, GLUL, ZFAND5, ARL4D, TUG1, GSTM2, PLSCR4, TNFSF18, CELA3A, EXOC6, FUCA1, AP1S3, LIM2, BATF, PSMG4, IL15, CCL4L2, AGPS, MTHFS, UBALD2, CBR1, TMEM254, FKBP1A, DCT, GNG12, AKR1C4, NCKAP5, PLET1, PLAT, PIR, GADD45B, EMILIN1, KRTCAP3, HMGN4, HLA-DOA, PDCD7, GPC1, GOLGA6A, EMP1, ZNF629, PRDX1, LMO2, RPS23, MICALL2, TET1, ABHD14B, NCF2, SNF8, RAC3, AKR7L, SETDB1, ADAM17, PGAP2, AIF1, ADHFE1, SMPX, ARHGAP4, NME5, TMEM80, DERA, CYP4F3, ZXDB, VCX2, ACSS1, SMC1A, TOX4, SPATA31G1, POLR3G, KCNK17, MEST, CNTNAP3B, SH2D2A, RHPN1, MAP2, OR4N4, VPS4B, MS4A6A, HSPA1A, ARHGAP21, OLFML2A, LAMC3, C15orf40, FAM162A, TAF7, STAB1, SLC4A11, CAP2, C1GALT1C1, MED6, METTL21A, CYTH3, SLC16A5, CYP3A5, FAM24B, C5, NSMCE4A, PLEC, LNP1, ZER1, OXA1L, TGM2, NR5A2, RPS14, MBP, NARF, CYP4F12, RCBTB2, TRIOBP, STX5, TACC1, MRC2, MEAK7, FAM228B, SOD1, RBM44, TXNRD1, EDEM3, H2BC12, GCKR, TENM1, EVPLL, DNAJC1, SFN, TTLL9, FAM204A, SLC35D1, PHLPP2, DNTTIP2, ELOA, GPR65, DCAF7, BHMT2, H2BC3, PFN2, EHBP1L1, TNNT3, TRIQK, FGFR2, FOLR1, ACAP3, CYP2E1, DCUN1D1, UGDH, HPGD, PCK1, TSHZ2, ERICH5, UCP2, BRI3, RPS17, AKR1B1, ENPP3, THSD4, FAM217B, FGG, AKAP19, RGPD1, ANKRD44, FZD4, ANXA8L1, PPP2R5A, LARP6, ASF1A, SENP6, SORCS2, CUTC, RTCA, PREX1, TMEM35B, CCDC125, KRT3, GLMP, MAMLD1, KDF1, GYPC, RPRD1B, CYP4F11, RBP5, CDA, RIPK2, ADAMTS2, TMEM42, TNNI3K, SLC25A43, FYCO1, BLCAP, MYO5C, TAF9B, NUDT3, MAGIX, ZNF493, TGFBR2, VEGFD, ADARB1, ZNF507, NCAPD3, KMO, KRI1, PCP4L1, HERPUD1, FRMD3, RELL1, PRRT1, CCL20, TLCD5, EID3, SLC67A1, INTS14, CEP20, WHRN, DNAAF8, AQP9, MCF2L, CDC14C, REN, EFR3B, TMEM25, RBM24, TMT1B, HPGDS, YIPF6, GPN2, RNF43, MRC1, DOCK5, MAPK9, PIGV, GDA, TCP10L, BET1L, MTX2, FBXW10B, SHTN1, FICD, NUDT6, LARGE2, MIEF1, CARD19, TMEM200B, HRCT1, TNFAIP3, FLNB, H2BC13, CDC42EP2, MPPE1, RABL2A, FAM20A, ARMC9, BHLHA9, DCX, NCBP2, SLC16A4, IDNK, PIGS, MAP4K5, TMEM97, TBC1D14, ZNF268, DCLRE1A, NDRG1, SYT7, PREPL, SIRT6, CABLES1, GAS2, ZNF805, SMCO2, JARID2, SLC25A27, SLC1A3, ZNF823, YTHDC2, MMACHC, TPRN, NBPF6, GNA12, SPTBN5, ABTB3, HS3ST1, HSPA13, RGS1, C21orf91, NCF1, RIMKLA, FUT4, TFB1M, MUC19, GALC, ZNF92, TTC7A, IL1RAP, CYP4F2, ZNF789, MOB3A, EIF4E2, TRAM2, COX20, HPCA, APOL6, EXOC1, ACKR3, DOP1A, KEAP1, FADS2, ATP1B1, TMEM250, MICB, CPVL, CXCL3, FAF2, GPX2, IKBKG, SPSB1, TESK2, RP2, SVBP, CRIP3, GLRX, TSC22D2, FSAF1, APOA4, NSD2, UROS, MAFG, DYSF, ACOT9, F2RL2, NAA20, TZMP1, HAMP, PDCL, RGCC, CFLAR, ACYP1, LGALS1, CA5A, ZBTB41, INHBE, SLC35A3, LBP, SORCS3, ATF5, ADAMTSL2, GIMAP6, MTAP, KLHL34, PNPLA4, USP11, PDCD6IP, APOLD1, CYB5R4, GXYLT1, CNNM2, KCNQ1, CTH, MEAF6, NT5E, SNAI2, H2BC14, SULT1A2, ABCC2, PIGC, HDGFL1, PLK2, GLUD1, SGTA, TSPAN13, NUPR1, MBOAT7, PAWR, NYNRIN, MRO, TRNAU1AP, PRIM2, GFOD2, HYCC1, GSTO1, PANX2, DNAH17, SLCO1B1, PICALM, CALU, S100A6, ZNF799, ABCB6, OTUD6B, MBOAT2, MPEG1, ABHD3, MSRB2, KRT85, DNAJC10, APELA, ALDH1B1, MID1IP1, NUTM2D, PDE4DIP, SLC5A11, NECTIN3, FKBP7, AKR1C3, GFPT1, SLC17A2, GOPC, ZNF219, EID2B, TMOD3, CIAO1, SUCO, PHGDH, L3HYPDH, MED28, BLOC1S6, CENPQ, SIRPB1, PMP22, MGLL, EIF3L, PNRC1, ADAP2, RASA3, ODF4, INIP, HSPA5, CBR3, MPV17, OPN5, CPED1, CLDN4, IL17RC, GBE1, GSTA2, MLLT11, PRELID3B, AEBP2, ZNF138, LAMA4, CDHR3, LCP1, AFP, ECPAS, BBIP1, IDS, EBI3, SULT1C4, MRPL52, CARD6, STAT5B, BCR, CCDC107
